Paper: PMC4999838
Gene lists read by software from the paper's tables and supplementary files (Rummagene). Names were converted to human gene symbols, whatever the organism studied; row order is not kept.

Column: genes-07-00050.nxml--Regulator
Caption: assays, such as chromatin immunoprecipitation (ChIP) and electrophoretic mobility shift assay (EMSA) (refer to **Table 1**)  List of factors reported to bind to human Telomerase Reverse Transcriptase (hTERT) promoter and regulate its expressionAndrogen receptorAP-1ActivatorAP-2βARID1Aβ-cateninCbfa1c-MycCOUP-TFIICPSF4CTCFDEKE2F1E6EGR-1RepressoreNOSER81Estrogen receptorETSGLI1/2GRHL2HIF-1HIF-2hnRNP DhnRNP KHsp90KLF2KLF4LSD1MAD1MazMCPH1MeninMSH2MZF-2NF-κBNFAT1NFX1PAX5PAX8PITX1PreS2ReptinRFPL3SNAI1Sp1Sp3SPT5STAT3STAT5TAL1TEIFUSFVDRWT1
Genes (30): ARID1A, CPSF4, CTCF, DEK, E2F1, EGR1, ETV1, GRHL2, HSP90AA1, KDM1A, KLF2, KLF4, MCPH1, MSH2, MYC, NFATC2, NFX1, NOS3, PAX5, PAX8, PITX1, RFPL3, SCYL1, SETD2, SNAI1, STAT3, SUPT5H, TAL1, VDR, WT1
